Paper: PMC13630751
Gene lists read by software from the paper's tables and supplementary files (Rummagene). Names were converted to human gene symbols, whatever the organism studied; row order is not kept.

Column: Table_1.XLSX-S3_Trajectories-Student
Genes (17): RPS16 RPS23 RPS19 RPS13 RPS17 RPS20 RPS15 RPS18 RPS21 RPS27 HTR1E RPS24 RPS26 RPS29 FAU RPS28 RPS25
